Paper: PMC2778075
Source: Rummagene, which extracts columns of genes from supplementary tables. Genes are given as human symbols even where the study used another organism, and not in the table's order.

Column: nihms150140.nxml--Upregulated
Caption: out of eight of these comparisons, a remarkable convergence with the in vitro data (**Table 1**)  Overlap of cell and in vivo microarray dataADAMTS9BCANCOL9A1EXPH5FRZBIGFBP4ISLR2MGST1NPTX2PDGFRAPRICKLE1RUNX1T1SLC30A3DownregulatedACCN2B3GNT1C6orf48C8orf13CACNB2DCNELMO1ENPP2FAM43AFAM43BFGF14FLJ11286GJA12GLRXHIST2H2BEIFIT2IGFBP3MAOBPPP2R2B
Genes (29): ADAMTS9, ASIC1, BCAN, CACNB2, COL9A1, DCN, ELMO1, ENPP2, EXPH5, FAM167A, FAM43A, FAM43B, FGF14, FRZB, GJC2, GLRX, H2BC21, IFIT2, IGFBP3, IGFBP4, ISLR2, MAOB, MGST1, NPTX2, PDGFRA, PPP2R2B, PRICKLE1, RUNX1T1, SLC30A3
